Paper: PMC8410083
Source: Rummagene, which extracts columns of genes from supplementary tables. Genes are given as human symbols even where the study used another organism, and not in the table's order.

Column: elife-65574-fig2-data2.xlsx-PSEA_WT-Unnamed_6
Caption: the LD transition in WT mice were absent in hepKO mice (Figure 2G and **Figure 2—source data 2**)  Phase Set Enrichment Analysis (PSEA) of the hepatic transcriptome of WT and HepKO mice fed ad libitum and entrained in a 12:12 light/dark (LD) cycle
Genes (16): IL15RA, PCGF5, RCL1, IDI1, SDC4, ISG20, AHCY, HSD3B7, CDA, SLC22A4, COL15A1, SLC25A3, SLC12A2, GAMT, PPP1R15A, GUCY1A1

Column: elife-65574-fig2-data2.xlsx-PSEA_WT-Unnamed_7
Genes (15): RNH1, DDC, EXOSC5, MVK, CPT1A, PPP1R15A, CDKN1A, IGFBP4, GYPA, IDI1, CXCL11, CASP8AP2, TBCD, IRS1, ACAA2

Column: elife-65574-fig2-data2.xlsx-PSEA_WT-Unnamed_8
Genes (17): ATP5F1A, SLC25A28, GBE1, ACTN1, SLC35B2, GABARAPL1, BTG1, NOP16, CHKA, POLQ, CDKN1A, ATG10, SORBS2, AHCY, NARF, ITGAE, TFPI2

Column: elife-65574-fig2-data2.xlsx-PSEA_WT-Unnamed_9
Genes (17): HMGCS1, SHROOM1, STAT2, GCH1, ACSM1, PUS1, LCLAT1, AK2, LAYN, SDC4, TOMM40, TLE3, ENDOD1, TNFAIP3, TIMM13, ACAA2, ABCA6

Column: elife-65574-fig2-data2.xlsx-PSEA_WT-Unnamed_10
Genes (17): CCNF, GDE1, NDRG1, AQP9, SORD, NID2, GBE1, MSN, RIGI, COX7A2, PLEK, HMGCS1, PKD2, CMPK2, CDKN1A, TOR1AIP2, ABCB8

Column: elife-65574-fig2-data2.xlsx-PSEA_WT-Unnamed_11
Genes (18): CKAP5, STAT2, SRSF1, GCH1, TRIM14, PVR, GSTT2, BBOX1, ATP5MC2, CCNF, CCND2, TNFAIP2, PHB1, CROT, ADCY6, SLC4A1, ACSL4, PIK3CB

Column: elife-65574-fig2-data2.xlsx-PSEA_WT-Unnamed_12
Genes (17): CROT, TMEM97, AK4, GADD45A, AKAP12, MID1, GEM, RNF19B, PRDX3, BAIAP2, ADIPOR1, PARP9, ARID4A, PNP, ATP5MC1, GRHPR, TNFAIP2

Column: elife-65574-fig2-data2.xlsx-PSEA_WT-Unnamed_13
Genes (15): SULT1A1, ACTB, MAP3K6, H2AZ2, SYNGR2, AUH, LAT2, DAB2, SLC30A10, BGN, TUBA4A, SERPINA6, TIMM50, TMEM97, TNFAIP3

Column: elife-65574-fig2-data2.xlsx-PSEA_WT-Unnamed_14
Genes (16): NFIL3, ATP5MC1, ACTG1, ARHGAP4, ADAM17, RAP1GAP, MMP14, SAMM50, SMC2, PRDX3, GPD2, SLC19A1, TOR1B, SERPINA6, CYP8B1, PSEN2

Column: elife-65574-fig2-data2.xlsx-PSEA_WT-Unnamed_15
Genes (17): PSMB10, KLF1, ACACA, DLG1, ACO2, ATP5F1B, KYNU, GLIPR2, HSPB1, RRP9, DHRS7B, ADH5, LATS1, BMP1, CCND2, CUL4A, TRAK2

Column: elife-65574-fig2-data2.xlsx-PSEA_WT-Unnamed_16
Genes (17): PDK4, RRP9, NAMPT, ENPP2, BMP1, SELENBP1, KIF5C, MLYCD, NET1, ISG20, MEIS1, CXCL12, NEDD9, FADS2, PSMB10, FASTKD4, SLC39A8

Column: elife-65574-fig2-data2.xlsx-PSEA_WT-Unnamed_17
Genes (16): G3BP2, AVPR1A, MYO1E, PSMD9, SULT1B1, CDH3, PPARA, ZC3H12A, GGA2, TIMP3, UCK2, TGM2, RAP1GAP, NFKBIA, UQCRFS1, AKT2

Column: elife-65574-fig2-data2.xlsx-PSEA_WT-Unnamed_18
Genes (16): SEC14L1, RBL1, CDH1, GABARAPL1, ARL4A, MAP7, DUSP4, FADS2, ITGA5, PSEN1, DLG1, AMACR, CYC1, ACADS, NFS1, UBQLN1

Column: elife-65574-fig2-data2.xlsx-PSEA_WT-Unnamed_19
Genes (16): PGLS, LCK, NDUFV1, PIM3, CISH, AKT2, RHOB, KLF10, CASP6, TRA2B, PRKG2, CRAT, MEST, CXCL11, CDC42EP4, NHERF1

Column: elife-65574-fig2-data2.xlsx-PSEA_WT-Unnamed_20
Genes (15): TGFBR3, S100A10, PNP, FERMT2, CHMP1A, AKT3, KYNU, SOAT2, SOX9, PUS1, CYC1, FN3K, ATP6V1C1, KIF3C, MAP2K3

Column: elife-65574-fig2-data2.xlsx-PSEA_WT-Unnamed_21
Genes (15): VCL, NFIL3, DHRS3, EVI5, PEX6, MAP2K3, BCKDHA, TSPAN4, SLC25A28, STAT5A, ATF5, GCNT2, AIFM3, TGM2, ACADS

Column: elife-65574-fig2-data2.xlsx-PSEA_WT-Unnamed_22
Genes (12): BANK1, ATP6V0B, RREB1, PDK4, MYO1E, PAFAH1B1, HACL1, NCOA4, KPNB1, MVD, IL15RA, NAMPT

Column: elife-65574-fig2-data2.xlsx-PSEA_WT-Unnamed_23
Genes (11): SLC19A1, PAFAH1B1, NAMPT, CRAT, ARL4A, ACP2, SLC11A2, GCH1, CPT1A, SLC37A4, MLYCD

Column: elife-65574-fig2-data2.xlsx-PSEA_WT-Unnamed_24
Genes (11): ASL, CMPK2, TMPO, BCKDHA, RIGI, FBXO34, UCK2, MPZL1, SLC29A1, NDUFA7, MAP2K3

Column: elife-65574-fig2-data2.xlsx-PSEA_WT-Unnamed_25
Genes (9): IFNGR2, HACL1, ST3GAL5, MARCHF8, VCL, AMACR, RRM2, STAT5A, AFG3L2

Column: elife-65574-fig2-data2.xlsx-PSEA_WT-Unnamed_26
Genes (9): POR, HMGCS1, PTGDS, CHUK, CRB3, TRIM14, RAD23A, P2RX4, ZBTB10

Column: elife-65574-fig2-data2.xlsx-PSEA_WT-Unnamed_27
Genes (8): KLF1, FDX1, HGFAC, SYT11, GEM, RBCK1, IFRD1, DGAT1

Column: elife-65574-fig2-data2.xlsx-PSEA_WT-Unnamed_28
Genes (7): SORD, GABARAPL1, NDUFS3, PNRC1, BHLHE40, ELMOD3, RCL1

Column: elife-65574-fig2-data2.xlsx-PSEA_WT-Unnamed_29
Genes (6): SLC12A4, MAFF, UQCRC1, EIF1, KAT2B, ELOVL6

Column: elife-65574-fig2-data2.xlsx-PSEA_WT-Unnamed_30
Genes (7): COQ9, NFKBIA, GCH1, MINPP1, VDAC2, TUBA4A, PLIN2

Column: elife-65574-fig2-data2.xlsx-PSEA_WT-Unnamed_31
Genes (6): IRF6, PER1, GCLC, IGFBP4, MRAP, VDAC1

Column: elife-65574-fig2-data2.xlsx-PSEA_WT-Unnamed_32
Genes (7): XK, CXCL11, BHLHE40, DHPS, ACO2, IL18R1, SLC5A6

Column: elife-65574-fig2-data2.xlsx-PSEA_WT-Unnamed_33
Genes (6): GCLC, ARL4A, DDIT4, SLC6A9, TUBB2A, SLC25A12

Column: elife-65574-fig2-data2.xlsx-PSEA_WT-Unnamed_34
Genes (5): BHLHE40, LPIN2, SLC25A11, POR, POLR3G

Column: elife-65574-fig2-data2.xlsx-PSEA_hepKO-Unnamed_6
Genes (8): CEBPB, ERRFI1, DMAC2L, PHTF2, MAP2K3, CITED2, CDKN1A, ALAS1

Column: elife-65574-fig2-data2.xlsx-PSEA_hepKO-Unnamed_7
Genes (9): AHCY, GABBR1, DOCK4, ACSS2, GCH1, AK4, CNP, NARF, ANXA2

Column: elife-65574-fig2-data2.xlsx-PSEA_hepKO-Unnamed_8
Genes (9): ONECUT1, NOL3, CITED2, GCH1, MVK, BRPF3, GADD45A, FECH, ODC1

Column: elife-65574-fig2-data2.xlsx-PSEA_hepKO-Unnamed_9
Genes (9): GYPC, ANXA5, CLN6, BGN, SFMBT1, CHKA, LCLAT1, TARS1, PCDH7

Column: elife-65574-fig2-data2.xlsx-PSEA_hepKO-Unnamed_10
Genes (9): GYS2, TFPI2, PSEN2, HMGCS1, NDRG1, NR1D2, EPB41, SLC11A2, CLCN2

Column: elife-65574-fig2-data2.xlsx-PSEA_hepKO-Unnamed_11
Genes (8): LAMC1, PSEN1, CCND3, GLDC, SLC1A2, FUT8, HSPB1, EIF2AK1

Column: elife-65574-fig2-data2.xlsx-PSEA_hepKO-Unnamed_12
Genes (9): ANXA5, NSDHL, PNP, BCL2L11, PSEN1, ADRA2B, MOCOS, NEDD9, SYNJ2

Column: elife-65574-fig2-data2.xlsx-PSEA_hepKO-Unnamed_13
Genes (9): SYNGR2, AVPR1A, PPAT, MAPK14, LPL, SLC11A2, CASP6, LIPA, PVR

Column: elife-65574-fig2-data2.xlsx-PSEA_hepKO-Unnamed_14
Genes (9): AVPR1A, PRKACA, NFIL3, RND3, ACSL6, SLC7A2, F5, PSEN1, PGM2

Column: elife-65574-fig2-data2.xlsx-PSEA_hepKO-Unnamed_15
Genes (8): TMEM97, GDE1, SOX9, KLHDC3, PIK3R5, TGFBR2, GLIPR2, RHOB

Column: elife-65574-fig2-data2.xlsx-PSEA_hepKO-Unnamed_16
Genes (8): GUSB, FBXO34, RFC4, PNRC1, TGFBR3, MARCO, LRIG1, GNGT2

Column: elife-65574-fig2-data2.xlsx-PSEA_hepKO-Unnamed_17
Genes (9): RNF144B, ADH4, CCL5, CHKA, AIFM3, LHPP, DBP, ENPP1, RAD23A

Column: elife-65574-fig2-data2.xlsx-PSEA_hepKO-Unnamed_18
Genes (9): SH3BGRL2, WEE1, FADS2, GRK5, GNB2, B3GAT3, CXCL11, DGAT1, FOXO3

Column: elife-65574-fig2-data2.xlsx-PSEA_hepKO-Unnamed_19
Genes (9): SCN8A, P2RX4, SLC30A10, NSDHL, BCL2L11, GCH1, AGL, PHLDA1, CASP4

Column: elife-65574-fig2-data2.xlsx-PSEA_hepKO-Unnamed_20
Genes (9): NFIL3, BACH1, XBP1, IRAK2, FDX1, BHLHE40, SRD5A3, SIGMAR1, CASP6

Column: elife-65574-fig2-data2.xlsx-PSEA_hepKO-Unnamed_21
Genes (9): CISH, ETHE1, CASP4, MGLL, RAP1GAP, FMO1, CCL5, B3GALT6, IRF2

Column: elife-65574-fig2-data2.xlsx-PSEA_hepKO-Unnamed_22
Genes (8): MAFF, P2RY2, HSPA2, FBXO6, RCL1, ALG1, PTCH1, CASP2

Column: elife-65574-fig2-data2.xlsx-PSEA_hepKO-Unnamed_23
Genes (8): TUBA4A, MINPP1, NAMPT, FAS, ANG, MVD, DHRS3, GALE

Column: elife-65574-fig2-data2.xlsx-PSEA_hepKO-Unnamed_24
Genes (6): RHOB, TIMP3, ATF5, GCLC, CCL2, CCND3

Column: elife-65574-fig2-data2.xlsx-PSEA_hepKO-Unnamed_25
Genes (7): GCLC, DDIT4, GUSB, NR4A1, VDAC2, ITGA5, TTC39B

Column: elife-65574-fig2-data2.xlsx-PSEA_hepKO-Unnamed_26
Genes (6): SLC6A9, TFF3, DNM1L, ARL4A, MXD1, CCNE1

Column: elife-65574-fig2-data2.xlsx-PSEA_hepKO-Unnamed_27
Genes (6): SCN1B, BMP2K, PPIF, SQSTM1, UCK2, ANG

Column: elife-65574-fig7-data1.xlsx-KLF10_network-Genes_bound_by_KLF10_in_their_-10_1kb_region_or_differentially_expressed_in_WT_vs_HepKO_hepatocytes_challenged_with_high_sugar; elife-65574-fig7-data1.xlsx-KLF10_network-Unnamed_25
Caption: genes regulated or/and bound by KLF10 were present in 23 annotated subnetworks (Figure 7C, **Figure 7—source data 1**)  Genes bound by KLF10 in their –10/+1 kb region or differentially expressed in WT vs. HepKO hepatocytes challenged with high sugar
Genes (792): GSTK1, HKDC1, KMT2A, ASH1L, KMT2E, SAT2, SGPL1, HS3ST3B1, CIB1, PAFAH1B2, PAFAH1B1, NMNAT3, GALM, DAPK2, PLCD1, ALOX12, DECR2, COMT, SLC24A3, ATP6V0B, GSTA2, CAD, GSTZ1, CSNK1E, SLC6A9, SRD5A3, NAMPT, PARP8, GMPPA, PUS1, IDO2, UAP1, DHCR7, DPYSL5, SMPD2, UXS1, ADCY5, APRT, PDSS1, SNRK, PDE10A, KCNK5, ISYNA1, TTBK1, ENTPD6, AUH, NPR1, ACP3, HDAC4, ASAH1, SLC33A1, PGD, ATAD2, HSD17B4, GLYCTK, PIGC, DGKA, IRAK4, NIT2, CBR1, ACHE, DHRS9, IVD, FADS6, SCN4A, HSD17B7, TYW1, CPT1A, MAPKAPK3, OAT, PFKFB4, MVD, CSNK2A2, MGAT2, RPS6KB2, ENPP1, TYMP, AK5, ACSL1, SCP2, SLC10A1, PSPH, TAOK3, GSTP1, MOGAT2, UPRT, ELOVL1, STK40, RPE, AOC3, AOC2, IMPDH2, ZFYVE16, MTMR14, GANC, ALKBH5, GGT6, ATP1B3, EIF2AK2, MTOR, ST8SIA3, STK3, MRI1, CACNA1G, SLC25A20, GMDS, BCKDHA, RIOK2, GALNT4, GOT1L1, GFPT2, ADSS2, PARP4, SARDH, MTHFR, AK1, MGST1, AK2, ACER3, SLC34A2, PCYOX1, ATP1A2, SLC35B4, BHMT, CDYL, GNMT, PLA2G4F, PECR, GSTT1, MAN2A2, KDSR, ATP5PD, DYRK1B, PLD3, ACVRL1, SLC17A7, PARP11, IDNK, ATP6V1A, SIK3, MMUT, GMPPB, STK36, MAP3K12, PLCH2, ADCY8, PARP14, DHFR, SLC3A2, PCYT1A, SGMS2, NME4, RRM2, FASN, TESK1, TAOK1, ST3GAL4, DHCR24, H6PD, PYGM, NAGPA, ACACB, GNS, DDAH2, DGAT1, PDE6B, WARS1, SLC25A15, PDE1B, RIOK1, GALNT2, PIK3R4, DGUOK, SLC6A6, PKN2, SLC9A5, ACAA2, NMNAT1, PUS7, HAGH, MAOB, LIMK2, MAT1A, IMPDH1, RIPK1, CPS1, GRHPR, CHKA, CACNB3, TAT, ADSL, ECI2, EP300, SRM, UCK1, DTYMK, PNPLA6, ABHD5, VRK3, RBP4, MBOAT1, KCNH2, GPD2, GCNT4, PNPLA2, KALRN, ATP1B1, PRKCH, PLA2G12A, CLCN6, TK2, GSTA4, SPTLC2, B4GALT3, GPCPD1, KAT2A, SGSH, B3GNT3, ENTPD2, PLD1, DYRK3, SPAST, PRKCZ, MBD2, GMPR2, HGD, SLC27A2, CTPS2, HAAO, ASS1, ETNK2, ACVR2A, ATM, AMDHD1, MAP4K4, CYBRD1, GSTA3, INPP5D, AKT1, HAO1, NADSYN1, AMPD3, AURKA, SOAT1, ATP5MG, DBT, SLC20A2, SETD1B, PLK4, ULK2, ACP2, ADPGK, LRAT, SLC8A2, CARS1, UGDH, ATP6V1E1, GDE1, CRAT, CROT, ADSS1, MPC1, AFG2A, PRKCD, GAK, INPP5A, DGAT2, PAK3, RPS6KA3, ADPRH, DPAGT1, VRK1, SYNJ2, ACAT2, INPP5B, AMHR2, ATIC, CLK3, KHK, GUK1, BCAT2, FAR1, MPC2, MTHFD2L, SLC16A8, MVK, HADH, ACOT7, ALDH7A1, SLC9A8, MKNK1, GPT, SOAT2, HDAC5, FUT1, AGXT, ODC1, GALNT10, BPGM, RENBP, MAST4, NME6, BAAT, TNKS, ATP6V1H, PFKFB1, ATP5F1D, RRM1, SGK3, PIK3C2B, KCNE4, DHTKD1, SLC4A11, CDKL2, DDX19B, ECHDC1, TK1, TDO2, MAPKAPK2, G6PC2, GALK2, HS6ST1, FARS2, ACSS2, ACAT1, KCNG4, ARG2, FAAH, SHMT1, ASPA, PMPCA, ALDH1B1, NEK2, CERS5, IRAK1, PFKFB2, MLYCD, SLC38A1, PGM2, SPHK2, HMGCR, SLC7A11, GDPD5, CDO1, SPTSSA, ORAI1, CDK9, APIP, AHCYL1, QPRT, LSS, EIF2AK3, TLK2, ERN1, FARSB, AKR1A1, PGS1, DOLK, G6PC1, CDC42BPB, LCLAT1, NQO1, UCK2, KCNJ8, HGSNAT, MKNK2, SLC7A6, TLK1, GLO1, PRPS1, PDE3A, ADK, EBP, ATP2A2, IP6K2, PDIK1L, GPHN, CHPT1, BHMT2, HADHA, YWHAG, ACOT1, KCNQ2, YARS2, CACNB2, CBS, DPYS, PI4K2B, ALG13, TRPM7, SETD7, SLC7A5, GLS2, MGAT5, OAS3, INPP4A, NUDT4, ATP2B2, ITPKA, AGMAT, UGT3A2, DHRS4, RAF1, KMT2C, MTHFD1, CACNB4, TDG, ENTPD8, INPP5K, SBK1, BBOX1, GPAT2, GGT7, BUB1B, ABCA4, NME5, ACOX1, LIPA, GCAT, ENPP3, ASAH2, CDK1, HEXA, LPCAT3, ACOX3, UPB1, RIOK3, SC5D, PLD2, PFKM, SLC44A1, KCNQ4, PAK4, MAT2B, SPTLC1, ALPL, DGKD, LMTK1, PRKD2, AARS2, NME2, CAT, AK4, ADI1, CLIC1, CRLS1, PIP5K1A, AKT2, KCNN2, LHPP, GSTM4, PLA2G3, WNK1, CSNK1A1, TESK2, SLC1A2, GCDH, MTHFD1L, AGPS, ALDH5A1, TSSK3, GCK, EIF2AK1, PRDX2, CHEK2, DNM1, NKAIN1, ADPRS, DOT1L, TPCN1, SLK, ARG1, CACNG7, OXSR1, SIAE, PAK6, ASRGL1, OPLAH, NAGS, PIP4K2C, COQ2, ITPKB, PARP1, DPYD, EIF2AK4, GLS, PCK1, ECH1, PACSIN3, GLA, GNE, ALKBH4, SMPD1, GANAB, PIK3CD, ADHFE1, NSDHL, HDAC11, ST6GALNAC6, HSD17B11, BRAF, SMOX, NDST2, STK16, PRDX1, PPA2, UMPS, FCSK, CHDH, EXT1, PIK3R2, AMT, PDE9A, PIK3CB, SLC6A12, PGM2L1, MGST3, PARP2, UROC1, HPGD, CLCN2, TPCN2, SLC6A13, SLC23A2, AGL, MARK3, RDH11, KYNU, PDE4C, ADCY7, GNPDA2, AGPAT5, ACSM3, DPYSL2, STK35, PDE4A, CDKL5, PIP5K1C, ROCK1, PLCD3, PMVK, OGA, HMGCL, G6PC3, DCLK2, SAMD8, CDA, BCR, SDS, BDH1, ADH5, KCNA7, LMTK2, DNM1L, PGLS, SIRT6, CLCC1, INPP1, GPX3, MOGS, COQ5, SLC20A1, GAPDHS, PINK1, CSNK1G2, ALDH3A2, KAT2B, NNT, ALKBH7, CACNA1A, GBE1, LARS1, PCBD1, MTAP, ULK1, RARS1, KLC1, PAK2, FBP1, PADI4, SGK2, PIK3R1, AKT3, MOCS2, HIPK1, SULF2, TAOK2, PLK3, NARS1, SMPD3, MOCOS, STK11, PAH, PAK1, FTCD, KCNAB3, ENO2, KCNN1, SLC4A5, VRK2, PARP10, TBK1, ACACA, RPS6KA4, NQO2, B4GALT5, SGMS1, HAL, TRIO, NIT1, GPX7, CDK8, SRPK1, UGT1A9, SLC17A3, IMPA2, EHHADH, WNK4, LRRK2, ADH4, SCNN1A, ABAT, SLC17A2, KCNAB1, CPT1C, MCCC2, PGM3, HCN3, DAPK1, MTHFD2, RRM2B, UCKL1, ATR, MDH2, GDPGP1, ADCY6, MAST3, PCK2, HMGCS2, PIM1, PIPOX, MARCKS, MGLL, GCLM, PFKP, ST3GAL3, VDAC3, ACLY, HSD17B2, ST3GAL1, FIG4, NEK9, SLC17A8, CBR3, ENO3, AMDHD2, AK3, TMEM37, GK, ALDH6A1, CMPK2, MAT2A, MTR, IDI1, NME1, MAP3K10, ADCY10, ITPK1, ACOX2, PAOX, ASNS, INPP5E, PLK1, ACOT4, BDH2, HPD, GFPT1, PCCA, ATP2A1, INPPL1, ALDH1L1, CYP46A1, LDHD, RNLS, MAP4K3, PDE6C, NAGK, MGAM, ATP2B4, PIP4K2A, KMO, ME2, GLRX, PSAT1, ASL, CMPK1, DECR1, SPHK1, ST6GAL1, NUDT3, ALDH1L2, AHCYL2, MARK4, BMP2K, MCEE, NMRK1, AARS1, DNM2, TNIK, SLC6A4, DMGDH, MGAT4B, PHKB, AMACR, ROCK2, PYGL, AGPAT2, LPCAT4, PIGL, SLC35D1, MTHFS, MAP4K2, PHGDH, ALDH4A1, KATNA1, DHRS3, OCRL, ACSM5, ALDH2, MAP4K5, HIPK2, CASK, DCLK3, LIPE, ACY3, SLC16A7, ENTPD5, GLUL, DDAH1, LIPG, ATP2C1, INPP5J, LCAT, STK4, HDAC6, HSD17B6, GSTM2, ADPRM, NOS3, GALNT1, HS3ST6, ALDOA, MCAT, DGKH, FAH, PKN3, GPX6, PCYT2, PDE4B, AASS, YARS1, GTF3C4, GALNT7, QDPR, CDC42BPA, ACOT2, PARG, CDIPT, PRDM9, PAM, CDC7, LYPLA2, PARP9, COQ6, MDH1, PDF, AAK1, ALDH9A1, ELOVL6, ADCY3, AMPD2, PMM1, NCOA3, AADAT, ASPG, UGT2A3, ECHS1, PI4KB, CIB3, FUCA2, CLCN7, CFTR
